Gene lists read by software from the paper's tables and supplementary files (Rummagene). Names were converted to human gene symbols, whatever the organism studied; row order is not kept.

Genes (39): APC, AXIN1, AXIN2, CTNNB1, DKK1, DKK2, DKK3, FBXW7, FZD2, FZD4, FZD5, FZD7, FZD8, HNF1A, LATS1, LEF1, LGR5, LRP5, LRP6, MST1, RNF43, RSPO2, RSPO3, SFRP1, SFRP2, SFRP4, SFRP5, SOST, TCF7, WIF1, WNT1, WNT10B, WNT16, WNT2, WNT2B, WNT5A, WNT7B, WNT9A, ZNRF3
Column: 12935_2026_4393_MOESM4_ESM.docx-0-Affected_Gene_s

Paper: PMC13685165
